Paper: PMC11094496
Source: Rummagene, which extracts columns of genes from supplementary tables. Genes are given as human symbols even where the study used another organism, and not in the table's order.

Column: jgo-15-02-577-supplementary.pdf-2-Unnamed_1
Genes (5): SLC22A5, SLC22A4, SLC22A1, SLC19A1, SLCO1B3

Column: jgo-15-02-577-supplementary.pdf-3-Unnamed_1
Genes (6): IL4R, KDR, POR, EGFR, VEGFA, NR1I2
